Paper: PMC5341934
Gene lists read by software from the paper's tables and supplementary files (Rummagene). Names were converted to human gene symbols, whatever the organism studied; row order is not kept.

Column: oncotarget-07-72654-s001.docx-1-Biomarker
Caption: was 61 (95%CI 51-77) and 53 months (95%CI 42-70) in the two arms, respectively (**Figure S1**)
Genes (5): CDK6 TRAP1 BAG3 HMGA2 CFLAR
